Gene lists read by software from the paper's tables and supplementary files (Rummagene). Names were converted to human gene symbols, whatever the organism studied; row order is not kept.

Genes (11): OAT, FTCD, ALDOB, DHDH, EPHX1, LRAT, DDO, ADI1, AMACR, MLXIPL, CFTR
Column: mmc1.pdf-186-0_04

Genes (10): CFTR, ALDOB, ADI1, DHDH, AMACR, LRAT, EPHX1, MLXIPL, FTCD, DDO
Column: mmc1.pdf-186-OAT

Paper: PMC11167436
